Paper: PMC11008347
Gene lists read by software from the paper's tables and supplementary files (Rummagene). Names were converted to human gene symbols, whatever the organism studied; row order is not kept.

Column: sj-docx-1-phj-10.1177_22799036241243269.docx-5-TT
Genes (6): C2, C3, C4A, C5, C6, C7
